Paper: PMC11967252
Gene lists read by software from the paper's tables and supplementary files (Rummagene). Names were converted to human gene symbols, whatever the organism studied; row order is not kept.

Column: CAS-116-1082.nxml-TABLE_3-Gene
Genes (14): ROS1 FLT3 ERBB3 FANCD2 MTOR PIK3CA NRG1 APC ARAF BRAF PTEN KRAS FBXW7 ASXL1
